Paper: PMC5054559
Gene lists read by software from the paper's tables and supplementary files (Rummagene). Names were converted to human gene symbols, whatever the organism studied; row order is not kept.

Column: 13059_2016_1063_MOESM1_ESM.xlsx-5-Associated_gene
Genes (293): RASSF5, CCDC88B, DCHS1, FGF18, ZNF177, COL8A2, ZHX1, HRC, XIRP1, DDAH2, TNP1, FOXE3, FAM3C, LTK, JPH3, KHDRBS2, NDUFA3, IPO8, ARSG, AFF1, KDM3A, TANGO2, AGBL5, LOXL2, GRWD1, CYFIP1, ESYT3, CSNK1D, MCAM, USP10, PDZD9, CENPF, CCL27, NAT10, SCD5, SNX9, AIG1, PRKG1, NTSR2, RHBDD1, BNC1, CXADR, CHST3, TBX5, MN1, ACAP2, EVA1C, ALDH3B1, ATPAF1, EPHX2, TXNDC15, TYMP, FBXO28, FAM50B, RBPMS, PPP1R12C, EDARADD, MYOZ1, ENDOU, ABTB1, PGLYRP2, KCNC4, TEX264, MPI, MYBPC3, SYNE1, HR, E2F2, HMG20B, C6orf15, ZNF551, SOAT1, NLRP8, NDST3, GPR15LG, TCF15, CSPG5, FXN, OR5V1, CCDC185, NT5DC3, LHCGR, THUMPD3, KLF14, FAM241B, ALOX12, CATSPERG, MRPL38, CELF6, COLEC10, C8G, CASKIN2, DKK3, BIRC2, LGI3, DNAJB13, SNX8, DPP8, CD164, NINL, RIPPLY3, KLK13, NPR3, SEC61G, ADHFE1, PTH2, PDLIM5, MUC17, LAG3, ZNF70, NOX4, KRT33B, ZNF287, CEMIP, IL6ST, LYPD5, SLC28A2, PPP1R17, TBC1D23, POMC, WFS1, KCNC2, ELAC2, MGP, PPP1R14A, ZNF804B, RFC3, GALR1, PTPRK, MRPS21, CRADD, IL36RN, LARP6, DOCK9, PDK4, PRKAA2, YPEL1, SLC14A1, TEKTL1, NOP2, SEC31A, ZBTB16, TFAP2E, DGKI, PRR22, GRIN2C, NRDE2, CD274, RAPGEF1, CLEC3B, CLCN2, TOM1L1, VPS18, LGALS1, GABRA4, STRA6, NDUFS5, CCDC117, CHAF1B, NEU2, ACOT11, ACCS, SCGN, ZBTB5, GLO1, SLCO3A1, CFAP20, LTBP3, NCAN, PRDM12, HSD17B14, FZD9, QNG1, ELP6, LZTFL1, EIF3M, SDC2, CD79A, CA3, VGF, TMEM121B, GJD4, SSRP1, CRAMP1, CEP41, PDE4C, CCL7, CCDC198, GALC, NAE1, PLK2, BAZ2A, REEP1, KCTD18, PIPOX, TNFRSF13C, NR2F2, MAPKAP1, ZMYND8, KLHL35, TMEM263, RXRA, PPP1R35, DST, CHI3L2, CDH1, KLF2, DIRAS3, PTGER2, DDR1, LAMA3, COA1, SPG11, ACY1, BIK, MAP3K5, SFMBT1, TBATA, DNASE2, PAWR, GAP43, TJP1, RPL31, PDCD6IP, AKT3, ST3GAL4, KRT20, DEPDC1, ALKBH3, MLLT6, BBS5, PLK1, HOXB8, TRIP10, HCRTR1, RASSF4, TNFSF13B, SFRP1, CCNF, PLD6, BCO1, MZB1, KPNA1, ITGA2B, ADAD2, PPP1R16B, FEM1C, TRMT9B, CYP2E1, ERG, CAPZB, SLC22A13, DAW1, PRKG2, CEBPD, GOLM2, PRRC1, GPR68, ARHGEF25, DEFB127, GRIA2, TIMM17A, DOLPP1, RPS6KL1, SLC66A2, TUBB2B, SELP, TLCD4, PITPNM3, CIB2, PUM3, SLC36A2, SNRPB2, PATE1, ANXA9, PAPOLG, DOK7, MIB1, CBX7, CLOCK, ZNF438, PDGFB, SMARCAD1, PRPF8, ARL10, SCAP, NAXE, SPATA18, NHERF2, HOXB4, NHLRC1, ENPP2, GPR25

Column: 13059_2016_1063_MOESM1_ESM.xlsx-5-Associated_gene_1
Genes (60): BLCAP, PLCH2, SREBF1, KCNAB2, LY6G5C, YPEL3, UBE2C, ADAMTS6, TIAM2, PTDSS2, PLEKHM3, COL17A1, CC2D2A, RAI1, IGF2BP1, TGFB3, PRR5L, LRBA, B3GALT4, ESRRG, CD7, ADCY7, RAP1GAP2, ZNF512B, USP2, PRDM8, TRAF5, HLCS, TMEM132E, C3orf80, LTBP3, HMGA1, CDC42EP1, MEIS1, CXXC5, AVP, LIMCH1, MAN1C1, SPAG6, HMGB1, CNTNAP1, PLPPR2, TTLL7, CETP, VENTX, NCOR2, SH3TC1, SPATA33, CCDC88C, H3C6, MCPH1, ARHGAP45, HLA-DMB, CCDC57, LARP1B, SLC44A2, DNMT3A, SP8, ARHGEF28, ESR1

Column: 13059_2016_1063_MOESM1_ESM.xlsx-5-Associated_gene_2
Genes (42): DNMT3A, TRAF5, PRDM8, PLCH2, RAB27A, HLCS, LIMCH1, FGF20, YPEL3, PLCH1, POU6F2, LTBP3, UBE2C, TIAM2, NCOR2, PTPRE, CDC42EP1, GLIS1, SH3TC1, TCF3, IGF2BP1, VAV2, PRR5L, ATP9B, DGKZ, UNC93B1, BANF2, C3orf80, TNS2, B3GALT4, CCDC180, ESRRG, PPM1H, ADCY7, BLCAP, CALD1, PLPPR2, DNAJA3, HMGA1, SPMIP11, CPA2, TOM1L1

Column: 13059_2016_1063_MOESM1_ESM.xlsx-5-Overlapping_genes_gestational_age_ultrasound_LMP
Genes (18): ADCY7, PRR5L, YPEL3, PRDM8, BLCAP, B3GALT4, LTBP3, LIMCH1, HLCS, UBE2C, IGF2BP1, ESRRG, DNMT3A, C3orf80, CDC42EP1, SH3TC1, TRAF5, NCOR2

Column: 13059_2016_1063_MOESM1_ESM.xlsx-5-Genes_from_GA_prediction_models_overlapping_with_genes_identified_in_the_Schroeder_et_al_and_Aries_studies
Genes (23): PRR5L, PTDSS2, CCDC88C, RAI1, USP2, PLCH1, NCOR2, RAP1GAP2, HLCS, TNS2, TGFB3, ADCY7, TTLL7, TOM1L1, AVP, GLIS1, ESR1, YPEL3, CXXC5, BLCAP, ARHGAP45, PLCH2, IGF2BP1
